Paper: PMC6546760
Source: Rummagene, which extracts columns of genes from supplementary tables. Genes are given as human symbols even where the study used another organism, and not in the table's order.

Column: 41598_2019_44489_MOESM3_ESM.xlsx-5_UTR-Unnamed_1; 41598_2019_44489_MOESM3_ESM.xlsx-5_UTR-Unnamed_2
Caption: riboSNitch-enriched elements identified by our approach at different cutoffs were listed in Supplementary Table **S2**  Supplementary Table S2
Genes (23): ACSL3 APOBEC3F BET1L CEP250 CLCN7 CRISP2 CTSE FTH1 GXYLT1 KAT6A MID1IP1 NIP7 NOTCH2 PAPPA2 PCIF1 PLA2G3 PRMT8 RAB5B RAD1 RALGPS2 SLC46A3 SLC5A5 ZFC3H1

Column: 41598_2019_44489_MOESM3_ESM.xlsx-3_UTR-Unnamed_1
Caption: riboSNitch-enriched elements identified by our approach at different cutoffs were listed in Supplementary Table **S2**  Supplementary Table S2
Genes (66): ACAD11 ADSS2 AIF1L ANKH ATG5 BLMH BMS1 CFAP36 CFHR1 CLCNKB COL15A1 CRNN CXXC4 CYP4B1 CYP4F3 DBP DCAF4L2 DIO1 FAM53A FOXD4 FOXD4L4 GABRA4 GJD2 GREM1 GRK3 GTF3C5 HAUS6 HMGN1 HNRNPK HSPA6 IER5 IFFO1 KLHL25 LHX5 LRP3 MAT2A MEF2A MEGF10 MSI2 MYO5B NANOGNB NECAP1 NEK6 NTN1 PDE4DIP PLGLB2 POLR2M RARA RNF13 RNPEPL1 RSF1 RTN4 SLC60A2 SLC9B1 SMO SRPK1 SRRM1 SSC4D SULT1B1 TMPRSS3 TSPAN15 URGCP USP15 WDR5B ZDHHC14 ZMAT4

Column: 41598_2019_44489_MOESM3_ESM.xlsx-3_UTR-Unnamed_2
Caption: riboSNitch-enriched elements identified by our approach at different cutoffs were listed in Supplementary Table **S2**  Supplementary Table S2
Genes (67): ACAD11 ADSS2 AIF1L ANKH ATG5 BLMH BMS1 CFAP36 CFHR1 CLCNKB COL15A1 CRNN CXXC4 CYP4B1 CYP4F3 DBP DCAF4L2 DIO1 FAM53A FOXD4 FOXD4L4 GABRA4 GJD2 GREM1 GRK3 GTF3C5 HAUS6 HMGN1 HNRNPK HSPA6 IER5 IFFO1 KLHL25 LHX5 LRP3 MAT2A MEF2A MEGF10 MSI2 MYO5B NANOGNB NECAP1 NEK6 NTN1 PDE4DIP PHF24 PLGLB2 POLR2M RARA RNF13 RNPEPL1 RSF1 RTN4 SLC60A2 SLC9B1 SMO SRPK1 SRRM1 SSC4D SULT1B1 TMPRSS3 TSPAN15 URGCP USP15 WDR5B ZDHHC14 ZMAT4

Column: 41598_2019_44489_MOESM4_ESM.xlsx-5_UTR-Unnamed_1; 41598_2019_44489_MOESM4_ESM.xlsx-5_UTR-Unnamed_2
Caption: RNA secondary structure. We identified riboSNitch-depleted elements, including 5′UTRs, 3′UTRs and lncRNAs (Supplementary Table **S3**)  Supplementary Table S3
Genes (37): AAMP AHCYL1 AQP6 BPIFB2 CLVS2 ERGIC3 FEN1 GARRE1 GFM2 GPANK1 GSTCD GTF3C4 HOXB13 IL19 ING3 IQSEC3 LRRC23 MATR3 MDH1 MRPL53 MTIF2 NDST4 NSA2 OR2J1 RBM22 RD3 RNF216 SRBD1 TAF2 TSR3 TTI1 TUBA3C VPS9D1 ZBTB18 ZMAT2 ZNF549 ZNF774

Column: 41598_2019_44489_MOESM4_ESM.xlsx-3_UTR-Unnamed_1
Caption: RNA secondary structure. We identified riboSNitch-depleted elements, including 5′UTRs, 3′UTRs and lncRNAs (Supplementary Table **S3**)  Supplementary Table S3
Genes (89): ABCD3 ACADL ACP3 ADAMTS18 AGFG2 AGTRAP ALDH2 ALDH8A1 ALG14 APLF ASPA BAD BROX C10orf67 CACNG2 CCR1 CDK5R2 CHAMP1 CHIT1 CLDN22 CWH43 CYP4A22 DCUN1D3 DISP2 DPY19L2 DRAM2 EIF1AX ERMP1 ESRRG FST FXN GABBR2 GNG7 GOLGA8B GPRC5A GRAMD2B HMGCS1 HMGN2 INSRR ITGB8 KPNA4 LCP1 LRFN5 LRTM1 MAP3K15 MIS18A MS4A7 MSI2 MSX1 MYBBP1A MYNN NAA38 NEK11 NKX2-2 NPAS4 NRGN PA2G4 PDCD10 PEBP4 POMK PYROXD1 SAMD4B SCUBE1 SERTM1 SH3BGR SHISAL1 SIRT1 SIX4 SLC9B1 SLCO4A1 SLFN13 SMNDC1 SMR3B SNED1 SNX2 SRRM4 SULT1B1 TBC1D22A TINAG TMED9 TMEM95 UGDH VPS50 WTAP ZMAT4 ZNF106 ZNF500 ZNF703 ZYG11B

Column: 41598_2019_44489_MOESM4_ESM.xlsx-3_UTR-Unnamed_2
Caption: RNA secondary structure. We identified riboSNitch-depleted elements, including 5′UTRs, 3′UTRs and lncRNAs (Supplementary Table **S3**)  Supplementary Table S3
Genes (89): ABCD3 ACADL ACP3 ADAMTS18 AGFG2 AGTRAP ALDH2 ALDH8A1 ALG14 APLF ASPA BAD BROX C10orf67 CACNG2 CCR1 CDK5R2 CHAMP1 CHIT1 CLDN22 CWH43 CYP4A22 DCUN1D3 DISP2 DPY19L2 DRAM2 EIF1AX ERMP1 ESRRG FST FXN GABBR2 GNG7 GOLGA8B GPRC5A GRAMD2B HMGCS1 HMGN2 INSRR ITGB8 KPNA4 LCP1 LRFN5 LRTM1 LSM8 MAP3K15 MIS18A MS4A7 MSI2 MSX1 MYBBP1A MYNN NEK11 NKX2-2 NPAS4 NRGN PA2G4 PDCD10 PEBP4 POMK PYROXD1 SAMD4B SCUBE1 SERTM1 SH3BGR SHISAL1 SIRT1 SIX4 SLC9B1 SLCO4A1 SLFN13 SMNDC1 SMR3B SNED1 SNX2 SRRM4 SULT1B1 TBC1D22A TINAG TMED9 TMEM95 UGDH VPS50 WTAP ZMAT4 ZNF106 ZNF500 ZNF703 ZYG11B
